Paper: PMC4355560
Gene lists read by software from the paper's tables and supplementary files (Rummagene). Names were converted to human gene symbols, whatever the organism studied; row order is not kept.

Column: JDD2015-640529.nxml--Formula_number
Caption: Microcrystalline Cellulose. The results for optimization of different binder in FDTs are given in **Table 6**  Evaluation parameters for the optimization of PVP K-30 or MCC with optimized concentration of SSGWeight variation (IP)F1F2F3F4F5F6F7F8F9F10F11F12F13F14
Genes (10): ATP5PF F10 F11 F12 F2 F3 F5 F7 F8 F9
